Source: Rummagene, which extracts columns of genes from supplementary tables. Genes are given as human symbols even where the study used another organism, and not in the table's order.

Genes (50): ABHD17A, APMAP, CCL3, CCL4, CCL4L2, CCL5, CD160, CD247, CD7, CLIC3, CMC1, CST7, CTSW, FCGR3A, FCRL6, FGFBP2, GNG2, GNLY, GZMA, GZMB, GZMH, GZMM, HOPX, IFITM1, IFITM2, IL2RB, ITGB2, KLRB1, KLRC1, KLRD1, KLRF1, LAIR2, MATK, MMP23B, MYO1F, MYOM2, NCR3, NKG7, PRF1, PRSS23, PTGDR, PYHIN1, RHOC, S1PR5, SAMD3, SH2D1B, SPON2, TBX21, TTC38, ZAP70
Column: bcd-24-0342_supplementary_tables_s1-s21_suppst1.xlsx-S2_-_Cell_State_Markers-NK

Genes (50): APMAP, B3GNT7, CAPN12, CCL4, CCL5, CD160, CD247, CD7, CLIC3, CMC1, CST7, CTSW, DUSP2, GNLY, GZMA, GZMB, GZMK, GZMM, HCST, HOPX, IFITM1, IFITM2, IL18RAP, IL2RB, JAK1, KLRB1, KLRC1, KLRC2, KLRD1, KLRF1, MAFF, MAP3K8, MATK, NCAM1, NCR1, NCR3, NKG7, PRF1, PTGDR, RHOC, RUNX3, SAMD3, SH2D1B, SPTSSB, SYTL3, TNFRSF18, TXK, TYROBP, XCL1, XCL2
Column: bcd-24-0342_supplementary_tables_s1-s21_suppst1.xlsx-S2_-_Cell_State_Markers-NK_CD56high

Genes (50): ABI3, APMAP, ASF1B, C12orf75, CARHSP1, CCL3, CCL4, CD160, CD247, CD7, CKS1B, CLIC3, CMC1, CRIP1, CST7, CTSW, EOMES, FCGR3A, FGFBP2, GNG2, GNLY, GZMA, GZMB, GZMH, GZMM, HOPX, IFITM1, IL2RB, KIR2DL3, KLRB1, KLRC1, KLRD1, KLRF1, LAIR2, LGALS9B, NCR3, NKG7, PCNA, PRF1, RRM2, S1PR5, SAMD3, SH2D1A, SH2D1B, SPON2, STMN1, TMEM106C, TTC38, TYMS, XCL2
Column: bcd-24-0342_supplementary_tables_s1-s21_suppst1.xlsx-S2_-_Cell_State_Markers-NK_Proliferating

Genes (50): ABCB9, ARSA, CHPF, CRELD2, DERL3, DNAAF1, DNAJB9, ELL2, ERLEC1, FCRL5, FKBP11, FKBP2, GMPPB, HERPUD1, HM13, HSP90B1, IGLL5, ITM2C, JSRP1, KDELR2, KRTCAP2, LMAN2, LMF1, MANF, MEI1, MZB1, PDIA4, PRDX4, RASGRP3, SDC1, SDF2L1, SEC11C, SEL1L, SLAMF7, SPAG4, SPCS1, SPCS2, SPCS3, SSR3, SSR4, TMED9, TNFRSF13B, TNFRSF17, TPD52, TRIB1, TXNDC11, TXNDC15, TXNDC5, UBE2J1, XBP1
Column: bcd-24-0342_supplementary_tables_s1-s21_suppst1.xlsx-S2_-_Cell_State_Markers-Plasma_Cell

Genes (50): ADIRF, ANGPTL4, APOE, C11orf96, C1R, C1S, CALD1, CCDC80, CCL2, CCN2, COL6A1, CP, CXCL12, DCN, DDR2, EGR1, EPAS1, EPHX1, ERRFI1, ESM1, FBLN1, FBN1, FGF7, FN1, FRMD6, FRZB, FSTL1, GAS6, GGT5, GPM6B, IGF2, IGFBP5, LEPR, LPL, LTBP2, LUM, MGP, NNMT, OLFML3, PAPPA, PCOLCE, PGF, RARRES2, RBMS3, SOCS3, TAGLN, TF, TNC, TNFAIP6, VCAM1
Column: bcd-24-0342_supplementary_tables_s1-s21_suppst1.xlsx-S2_-_Cell_State_Markers-Stromal

Genes (46): ALDH1A1, ANKRD28, AREG, ARMCX1, AVP, BEX1, BEX2, BST2, C9orf43, CALN1, CCDC42, CD164, CLEC9A, CLU, CRHBP, CYTL1, EGFL7, ELMO1, EMCN, H2BC21, HLF, HOPX, HSD17B11, HTR1F, IDS, IL18, KRT18, KRT8, LIMCH1, MDK, MECOM, MLLT3, MSRB3, MYCT1, NPR3, NRIP1, PCDH9, PRDX1, PRKG2, RBPMS, ROBO4, SOCS2, SPINK2, SYPL1, TCEAL2, TSC22D1
Column: bcd-24-0342_supplementary_tables_s1-s21_suppst1.xlsx-S3_-_Broad_Cell_Type_Markers-HSC_MPP

Genes (50): ABCC4, ACSM3, ALDH1A1, ARHGAP22, ATP6V0A2, CDK6, CNRIP1, CPB1, CPPED1, CSF2RB, CTNNBL1, CYTL1, DEPTOR, FCER1A, GATA2, HPGDS, HYAL3, ICAM4, IGSF10, IL1B, ITGA2B, LIMS1, MED12L, MEST, MLLT11, NMI, PBX1, PDZD8, PGAP4, PHACTR4, PHTF1, PKIG, PSTPIP2, RNF130, SERPINB1, SERPINE2, SH3BGRL, SLC39A3, SLC40A1, STAT5A, STXBP5, STXBP6, SVOPL, TAFA2, TESPA1, TIMP3, TPM1, YARS1, ZBTB16, ZNF385D
Column: bcd-24-0342_supplementary_tables_s1-s21_suppst1.xlsx-S3_-_Broad_Cell_Type_Markers-MEP

Genes (50): ABHD4, ACTN1, AKAP19, ALOX12, ANXA3, ARHGAP6, CLEC1B, CLU, CMTM5, DAD1, DNM3, DTD1, EFNB2, ESAM, FERMT3, GNG11, GP1BA, GP6, GP9, ILK, ITGA2B, ITPKA, KIF2A, LCN2, LGALSL, LIMS1, LTBP1, MMRN1, NRGN, PBX1, PDE5A, PDLIM1, PF4, PLEK, PPBP, PROS1, PTGS1, RAB27B, RAP1B, RGS18, RSU1, RUFY1, SELP, SLC37A1, TLN1, TPM1, TREML1, TUBB1, VWF, WFDC1
Column: bcd-24-0342_supplementary_tables_s1-s21_suppst1.xlsx-S3_-_Broad_Cell_Type_Markers-Megakaryocyte_Precursor

Genes (50): ALOX5AP, ANGPT2, ANXA1, BACE2, CAMLG, CD63, CLC, CNRIP1, CPA3, CSF2RB, DHRS9, DTWD2, EPS15L1, EPX, EREG, EXD3, FCER1A, GATA2, GLUL, HDC, HPGD, HPGDS, HYAL3, IKZF2, IL5RA, ITM2A, ITPR2, LMO4, MIPEP, MS4A2, MS4A3, NAALADL1, NLK, ORAI3, PDZD8, PLIN2, PRG2, PRSS57, RNASE2, SEMA3C, SLC18A2, SLC45A3, SNX5, SOX4, SRGN, ST8SIA6, TPSAB1, TTC27, TTLL7, VAT1
Column: bcd-24-0342_supplementary_tables_s1-s21_suppst1.xlsx-S3_-_Broad_Cell_Type_Markers-EoBasoMast_Precursor

Genes (50): ADD2, AHSP, ALDH1A1, APOC1, APOE, ARV1, BLVRB, CA1, CCT6A, CNRIP1, CXADR, ENG, EPCAM, FAM178B, FAM89A, FXN, GAR1, GATA1, GRTP1, HBB, HEBP1, HES6, HMGN5, ISOC2, KCNH2, KLF1, LPCAT3, MPC2, NFIA, NME4, NMNAT3, NMU, NOP10, PAK1IP1, PCCB, PKLR, PLA2G12A, REXO2, SLC39A8, SMIM1, SMIM10, STK25, SYNGR1, TFR2, TMEM141, TMEM14C, TPGS2, TRAP1, TSPAN17, UBAC1
Column: bcd-24-0342_supplementary_tables_s1-s21_suppst1.xlsx-S3_-_Broad_Cell_Type_Markers-Early_Erythroid

Genes (50): AHSP, ALAS2, BLVRB, BPGM, BSG, CA1, CA2, CPOX, DMTN, EPB42, FBXO7, FECH, GYPA, GYPB, GYPE, H1-0, HAGH, HBA1, HBA2, HBB, HBD, HBM, HEMGN, HMBS, IFIT1B, MAP2K3, MIMS2, MYL4, OSBP2, PRDX2, RAD23A, RFESD, RHAG, RHCE, RHD, SELENBP1, SLC25A37, SLC25A39, SLC2A1, SLC4A1, SNCA, SOX6, SPTA1, STRADB, TMCC2, TNS1, TRAK2, TSPAN5, TSPO2, UROD
Column: bcd-24-0342_supplementary_tables_s1-s21_suppst1.xlsx-S3_-_Broad_Cell_Type_Markers-Late_Erythroid

Genes (47): AKR1A1, APEX1, AREG, BEX2, BZW2, C1QTNF4, C9orf43, CCNB1IP1, CD34, CDK6, CLDN10, CRHBP, CRYGD, CSF3R, DUSP10, DYNLT5, EGFL7, FLT3, GNA15, H2AC25, HOPX, HOXA9, HSD17B11, HSP90AB1, IFTAP, IL18, IMPDH2, KRT18, MBOAT7, MPG, MSI2, MSRB3, NOB1, NPDC1, NPR3, PRDX1, PROM1, RBPMS, RNF220, RSL1D1, SELL, SEPTIN6, SERPINB1, SPINK2, SYPL1, TAOK3, TSC22D1
Column: bcd-24-0342_supplementary_tables_s1-s21_suppst1.xlsx-S3_-_Broad_Cell_Type_Markers-LMPP

Genes (50): AIF1L, BEX1, CD34, CDCA7, CDK4, CDK6, CENPH, CKS1B, CLDN10, CLGN, DCTPP1, DHFR, DUT, EGFL7, ENO1, FABP5, GGH, H2AZ1, H4C3, HELLS, ISYNA1, KLHL23, LAPTM4B, LSM4, MDK, MFGE8, MGST1, MSRB3, NPDC1, NPW, NUCB2, NUCKS1, PHGDH, PRDX1, PRIM1, PRSS57, RAD51AP1, SPARC, SPINK2, STMN1, TCEAL5, TEX30, TK1, TMEM106C, TMEM97, TUBA1B, TUBB, TYMS, UBE2C, UNG
Column: bcd-24-0342_supplementary_tables_s1-s21_suppst1.xlsx-S3_-_Broad_Cell_Type_Markers-Cycling_Progenitor

Genes (50): APEX1, ATP8B4, C1QTNF4, C9orf43, CALR, CAT, CDCA7, CDH26, CDK6, CEBPA, CLDN10, CLEC11A, COMT, CPA3, CRYGD, CSF3R, CTSG, EGFL7, ENO1, ERLIN1, FABP5, FAH, FAM216A, FARSA, HSPB1, IGLL1, IMPDH2, MGST1, MPO, MYC, NAALADL1, NIT2, NME1, NPDC1, NPM3, NPW, NUCB2, PPA1, PRAM1, PRSS57, RAB32, SERPINB1, SFXN4, SPARC, SPINK2, SUCNR1, TM7SF3, TNFSF13B, TRH, VAMP5
Column: bcd-24-0342_supplementary_tables_s1-s21_suppst1.xlsx-S3_-_Broad_Cell_Type_Markers-Early_GMP

Genes (50): ATOX1, AZU1, C1QTNF4, CALR, CEBPA, CEBPE, CFD, CITED4, CLEC11A, CPA3, CST7, CSTA, CTSG, DENND10, ELANE, F13A1, FABP5, FUT4, GPI, HGF, HSPB1, IGFBP2, KBTBD11, KIAA0930, LYST, LYZ, MGST1, MPO, MRPL33, MS4A3, MTARC1, NPW, NUCB2, PHPT1, PLAC8, PRSS57, PRTN3, RAB32, RNASE2, RNASE3, RNASEH2C, SDF2L1, SERPINB10, SERPINB8, SRGN, STAR, SUCNR1, TNFSF13B, VAMP8, VAT1
Column: bcd-24-0342_supplementary_tables_s1-s21_suppst1.xlsx-S3_-_Broad_Cell_Type_Markers-Late_GMP

Genes (50): AGTRAP, ANXA2, CAPG, CD93, CDA, CEBPD, CES1, CFD, CKAP4, CSTA, CTSD, CTSZ, FCN1, GRN, IL17RA, IQGAP1, KCTD12, KIAA0930, KLF4, LGALS1, LST1, LY86, LYST, LYZ, MEGF9, MNDA, MS4A6A, NAIP, NICOL1, NUP214, PYCARD, RAB31, RECK, RETN, RNASE2, S100A12, S100A8, S100A9, SAMHD1, SERPINB10, SERPINB2, SERPINB8, SLC44A1, STAB1, STXBP2, TMEM170B, TSPO, TYMP, TYROBP, VCAN
Column: bcd-24-0342_supplementary_tables_s1-s21_suppst1.xlsx-S3_-_Broad_Cell_Type_Markers-Pro-Monocyte

Genes (49): AP1S2, APOBEC3A, C5AR1, CD14, CD300E, CD68, CDA, CFP, CLEC4E, CLEC7A, COTL1, CSTA, CTSS, CXCL16, CYBB, FCER1G, FCN1, FGL2, FPR1, G0S2, HMOX1, IFI30, LGALS2, LILRA5, LILRB2, LRRC25, LST1, MAFB, MNDA, MS4A6A, MS4A7, NAMPT, NCF2, PILRA, PLAUR, PSAP, RBP7, S100A11, S100A12, S100A8, S100A9, SAT1, SERPINA1, SLC11A1, SLC7A7, STXBP2, TYMP, TYROBP, VCAN
Column: bcd-24-0342_supplementary_tables_s1-s21_suppst1.xlsx-S3_-_Broad_Cell_Type_Markers-Monocyte

Genes (50): ALDH2, ANXA2, ANXA5, AP1S2, AXL, C1orf162, CACNA2D3, CD1C, CD1E, CD86, CFP, CLEC10A, CLEC4A, COTL1, CPVL, CSF2RA, CST3, CTSH, CTSV, CTSZ, ENHO, FCER1A, FCER1G, GPR183, GRN, HAVCR2, HLA-DMA, HLA-DMB, HLA-DPA1, HLA-DPB1, HLA-DQA1, HLA-DQB1, HLA-DRA, HLA-DRB1, HLA-DRB5, IFI30, IGSF6, IL13RA1, KCNK6, KLF4, LGALS1, LGALS2, LY86, LYZ, NDRG2, PAK1, PKIB, S100A10, SAMHD1, UPK3A
Column: bcd-24-0342_supplementary_tables_s1-s21_suppst1.xlsx-S3_-_Broad_Cell_Type_Markers-cDC

Genes (49): ACTG1, ACY3, ADA, AFF1, AGPS, BAALC, BCL11A, BLNK, CD200, CD99, CLIP2, CLNK, CYGB, DENND6B, DNTT, FLT3, IGLL1, ITGA4, JUP, LAIR1, LAT2, LDLRAD4, LPIN1, MAP1A, MED13L, MN1, MSI2, MYLK, NEGR1, NREP, NRXN2, PAG1, PSMA6, RHPN1, RNASEH2B, RUNX2, S100Z, SASH3, SATB1, SCAI, SDK2, SOX4, SPINK2, SPRY1, TCF4, UBASH3B, UMODL1, VPREB1, ZCCHC7
Column: bcd-24-0342_supplementary_tables_s1-s21_suppst1.xlsx-S3_-_Broad_Cell_Type_Markers-Early_Lymphoid

Genes (50): ALOX5AP, APP, ASIP, C12orf75, CCDC50, CD2AP, CIB2, CLEC4C, DNASE1L3, EPHB1, GZMB, HS3ST1, IDH3A, IL3RA, IRF7, IRF8, ITM2C, LDLRAD4, LGMN, LILRA4, LILRB4, MAP1A, MAPKAPK2, NIBAN3, NUDT17, P2RY14, PACSIN1, PLAC8, PLD4, PLP2, PPM1J, PPP1R14B, PROC, PTCRA, PTPRS, RNASE6, RUNX2, SCT, SERPINF1, SHD, SLC15A4, SMPD3, SPIB, TCF4, TNFRSF21, TNNI2, TPM2, TRAF4, UGCG, ZFAT
Column: bcd-24-0342_supplementary_tables_s1-s21_suppst1.xlsx-S3_-_Broad_Cell_Type_Markers-pDC

Genes (50): AKAP12, ARPP21, CD79A, CD79B, CD9, CLEC14A, CMTM7, CMTM8, CYGB, DNTT, DUSP26, EBF1, ERGIC1, FHIT, GLRX, HMHB1, HPS4, IGLL1, LCN6, LHPP, MDM2, MLXIP, MME, MT1X, MYLK, NEIL1, NPY, P4HA2, PAG1, PXDN, QRSL1, RAG1, RAG2, RCSD1, SH2D4B, SIAH2, SMAD1, SMIM3, SOCS2, SSBP2, STAG3, SYNE3, TCF4, TMEM243, TOP2B, TP53INP1, TSPAN14, VPREB1, VPREB3, ZCCHC7
Column: bcd-24-0342_supplementary_tables_s1-s21_suppst1.xlsx-S3_-_Broad_Cell_Type_Markers-Pro-B

Genes (50): ABHD15, AEBP1, AFF3, APBB2, ARPP21, AURKB, BACH2, BCL7A, CARHSP1, CD19, CD72, CD79A, CD79B, CD9, CDHR3, CDKN2A, CMTM8, DTX1, EIF4A3, FAIM, FAM111B, HRK, IGLL1, IRF4, LDLRAD4, MAD2L2, MKI67, MME, NIBAN3, NUSAP1, P4HA2, PAX5, PDLIM1, QRSL1, RCSD1, RGS2, SERHL2, SSBP2, STMN1, STRBP, SYVN1, TCF3, TCL1A, TCL1B, TIFA, TOP2A, VDAC1, VPREB1, VPREB3, WASF1
Column: bcd-24-0342_supplementary_tables_s1-s21_suppst1.xlsx-S3_-_Broad_Cell_Type_Markers-Pre-B

Genes (49): ADAM28, ARHGAP24, BANK1, BIRC3, BLK, CD19, CD22, CD37, CD40, CD52, CD74, CD79A, CD79B, CD83, CPNE5, CXCR5, CYB561A3, EZR, FCER2, FCGR2B, FCRL1, FCRL2, FCRLA, HLA-DMB, HLA-DOB, HLA-DPA1, HLA-DPB1, HLA-DQA1, HLA-DQB1, HLA-DRA, HLA-DRB1, HVCN1, LTB, MARCHF1, MS4A1, NCF1, NFKBID, P2RX5, PNOC, POU2F2, PRDM2, RALGPS2, RRAS2, SMIM14, SP140, SWAP70, TLR10, TMEM154, TNFRSF13C
Column: bcd-24-0342_supplementary_tables_s1-s21_suppst1.xlsx-S3_-_Broad_Cell_Type_Markers-B

Genes (50): ADTRP, AK5, APBA2, ATM, BCL11B, CAMK4, CCR7, CD27, CD3D, CD3E, CD3G, CD6, CD7, CD8B, CLEC2D, DGKA, EPHX2, EVL, FLT3LG, GIMAP7, IL32, IL7R, JUNB, LAT, LCK, LDLRAP1, LEF1, LEPROTL1, LTB, MAL, MGAT4A, NELL2, NOSIP, OXNAD1, PASK, PDE3B, PIK3IP1, PLEKHB1, PRKCA, RCAN3, SERINC5, SH3YL1, TCEA3, TCF7, TLE5, TRABD2A, TRAT1, TSHZ2, TXK, ZNF331
Column: bcd-24-0342_supplementary_tables_s1-s21_suppst1.xlsx-S3_-_Broad_Cell_Type_Markers-Naive_T

Genes (50): AP3M2, AQP3, BCL11B, CAMK4, CD2, CD28, CD3D, CD3E, CD3G, CD40LG, CD5, CD52, CD6, CORO1B, CRIP1, CRIP2, DNAJB1, EML4, ETS1, EVL, FLT3LG, GATA3, ICOS, IFITM1, IL32, IL7R, INPP4B, ITGB1, JUNB, KLRB1, LAT, LCK, LEPROTL1, LTB, MAL, NOSIP, PASK, PBXIP1, PIK3IP1, RCAN3, RORA, SPOCK2, TCF7, TLE5, TNFAIP3, TNFRSF25, TNFRSF4, TRADD, TRAT1, TTC39C
Column: bcd-24-0342_supplementary_tables_s1-s21_suppst1.xlsx-S3_-_Broad_Cell_Type_Markers-CD4_Memory_T

Genes (50): ATG2A, CCL4, CCL5, CD2, CD3D, CD3E, CD3G, CD8A, CD8B, CMC1, CST7, CTSW, DUSP2, FCRL6, FGFBP2, FYN, GNLY, GZMA, GZMH, GZMK, GZMM, HCST, IFNG, IL32, JAKMIP1, KLRB1, KLRD1, KLRG1, LAG3, LCK, LITAF, LYAR, NKG7, PATL2, PIK3R1, PLAAT4, PPP2R5C, PRF1, PRKCH, PYHIN1, RORA, RUNX3, SAMD3, SH2D1A, SH2D2A, SPOCK2, SYNE2, SYTL3, TIGIT, TUBA4A
Column: bcd-24-0342_supplementary_tables_s1-s21_suppst1.xlsx-S3_-_Broad_Cell_Type_Markers-CD8_Memory_T

Genes (50): ABHD17A, APMAP, CCL4, CCL5, CD160, CD247, CD7, CLIC3, CMC1, CST7, CTSW, FCGR3A, FCRL6, FGFBP2, GNLY, GZMA, GZMB, GZMH, GZMM, HOPX, IFITM1, IFITM2, IL18RAP, IL2RB, ITGB2, JAK1, KLRB1, KLRC1, KLRD1, KLRF1, MATK, MYOM2, NCR1, NCR3, NKG7, PRF1, PRSS23, PTGDR, PYHIN1, RHOC, S1PR5, SAMD3, SH2D1B, SPON2, TBX21, TTC38, TXK, XCL1, XCL2, ZAP70
Column: bcd-24-0342_supplementary_tables_s1-s21_suppst1.xlsx-S3_-_Broad_Cell_Type_Markers-NK

Genes (50): ABCB9, ARSA, BRSK1, CHPF, CIBAR2, CRELD2, DERL3, DNAAF1, DNAJB9, ERLEC1, FCRL5, FKBP11, FKBP2, GMPPB, HERPUD1, HM13, HSP90B1, IGLL5, ITM2C, JSRP1, KDELR2, KRTCAP2, LMAN2, LMF1, MANF, MEI1, MZB1, PDIA4, PRDX4, RASGRP3, SCNN1B, SDC1, SDF2L1, SEC11C, SEL1L, SELENOS, SLAMF7, SPAG4, SPCS1, SPCS2, SPCS3, SSR3, SSR4, TMED9, TNFRSF17, TXNDC11, TXNDC15, TXNDC5, UBE2J1, XBP1
Column: bcd-24-0342_supplementary_tables_s1-s21_suppst1.xlsx-S3_-_Broad_Cell_Type_Markers-Plasma_Cell

Genes (50): ADIRF, ALPL, ANGPTL4, APOE, C11orf96, C1R, C1S, CCDC80, CCL2, CHL1, COL14A1, COL1A2, COL6A1, CP, CXCL12, DCN, DDR2, DENND2B, EGR1, EPAS1, EPHX1, ERRFI1, ESM1, FBLN1, FGF7, FN1, FSTL1, GGT5, IGF2, IGFBP5, ITIH5, LEPR, LPL, LTBP2, LUM, MGP, NNMT, NUPR1, OLFML3, PAPPA, PCOLCE, PGF, PLAC9, RARRES2, RBMS3, TAGLN, TF, TNC, TNFAIP6, VCAM1
Column: bcd-24-0342_supplementary_tables_s1-s21_suppst1.xlsx-S3_-_Broad_Cell_Type_Markers-Stromal

Genes (91): ALDH1A1, ANGPT1, AVP, BAALC, BEX1, BEX2, BEX5, BST2, CALN1, CCDC42, CD164, CD37, CDADC1, CDH7, CFH, CHRM3, CLEC2B, CLEC9A, CLU, CRHBP, CTSF, CYYR1, DLK1, DYNLT5, EGFL7, EIF4A2, EMCN, ERI2, FAM133A, FXYD5, GBP4, GIMAP1, GIMAP2, GIMAP7, H1-2, H2BC12, H2BC21, H2BC5, HLA-E, HLF, HOPX, HOXB5, HSD17B14, HTR1F, ICAM3, ID1, IDS, IL18, IQGAP2, KRT18, KRT8, LAPTM4A, LAPTM4B, LDOC1, LIMCH1, MBOAT7, MDK, MECOM, MLLT3, MMRN1, MPZL2, MSRB3, MYCT1, NFIB, NKAIN2, NPDC1, NPR3, NRIP1, PCDH9, PGM5, PHLDB2, PRDX1, PREX2, PRKG2, RASSF6, RBPMS, ROBO4, SCN9A, SELL, SLC1A6, SOCS2, SULT1C4, SYPL1, SYTL4, TCEAL2, TFPI, TM4SF1, TMEM163, TSC22D1, TUBA1A, UCHL1
Column: bcd-24-0342_supplementary_tables_s1-s21_suppst1.xlsx-S4_-_NMF_Gene_Programs-HSC_MPP_1

Genes (90): ABHD14A-ACY1, AGPAT2, ANKRD28, AREG, ARL4A, C9orf43, CCDC85B, CCNH, CCNI, CD69, CHMP1B, CLTA, CNBD2, COLEC12, COX5A, CRHBP, CXCR4, DDIT4, DDX3Y, DLK1, EEF1A1, EEF1B2, EGR3, EIF1AY, EIF3F, EIF3G, EMP1, EPS8, ETV3, FAM133A, FHL1, FIGN, FNIP1, FOS, FOSB, GAMT, GMFB, H2AC25, H3-3A, HINT1, ID1, IDS, IGSF10, IL18, LYPD6B, MAT2A, MATK, MCL1, MPG, MYCT1, NACA, NACA2, NAP1L1, NBEAL1, NFKBID, NHSL2, NR4A1, NR4A2, NR4A3, OSM, PABPC3, PCDH9, PER1, PGLS, RAMP1, RGMA, RGS1, RILPL2, SCAND1, SEPHS2, SERP1, SMARCB1, SMIM3, STAG3, TEN1, TIPIN, TMEM255B, TMSB4Y, TNFRSF1A, TPT1, TRAF5, TSC22D1, TSC22D3, TSHR, UQCRFS1, VIM, VPS51, ZBTB20, ZFP36, ZNF90
Column: bcd-24-0342_supplementary_tables_s1-s21_suppst1.xlsx-S4_-_NMF_Gene_Programs-HSC_MPP_2

Genes (94): ACSM3, ADRA2A, AMHR2, ARHGAP15, ARHGAP22, ARHGDIB, C12orf76, CAMLG, CCNG1, CD164, CD34, CD37, CD38, CD84, CDK6, CELF2, CLIC1, CPA3, CPB1, CPPED1, CRYM, CSF2RB, CTNNBL1, CYTL1, DAD1, DDAH2, DEPTOR, DNAAF3, EEF2, EIF3E, ELMO1, EREG, FAM117A, FCER1A, FREM1, GATA2, GMFG, H2AC25, HPGDS, HSD17B11, HSH2D, HTR1F, HYAL3, ICAM4, IGBP1, IGSF10, IL1B, ING4, LIMD2, LIMS1, MAGED2, MED12L, MGLL, MLLT11, MPP1, MYCT1, NCF4, NPR3, NTRK1, ORAI2, P2RX1, PBX1, PDZD8, PGAP4, PHACTR4, PHTF1, PKIG, PNISR, PRKACB, RAB37, RAC2, RAP1B, RNF130, RNF24, RTN3, SEPTIN6, SERPINB1, SH3BGRL, SLC40A1, SLC45A3, SOX4, ST8SIA6, STING1, STXBP6, SVOPL, SYPL1, TAF1D, TAFA2, TESPA1, TIMP3, ZBTB16, ZBTB20, ZNF385D, ZNF521
Column: bcd-24-0342_supplementary_tables_s1-s21_suppst1.xlsx-S4_-_NMF_Gene_Programs-MEP

Genes (97): ABHD14B, ACSM3, AKR1C1, ALDH1A1, AMHR2, APOC1, APOE, BTK, CASP3, CASP6, CCDC28B, CCNG1, CD40LG, CD82, CDH1, CMBL, CNRIP1, CR1, CSF1, CSF2RB, CTNNBL1, CYTL1, DECR1, DENND10, DLC1, DNPH1, ECH1, EEF1B2, EEF2, EIF3E, EIF3F, ELOVL6, EMP3, EPSTI1, FAM124B, FAM89A, FHL2, FSCN1, GATA1, GBGT1, GDPD1, GRTP1, HDAC7, HDHD3, ICAM2, ICAM4, IL1B, IL7, ITM2A, KCNN4, LDB1, LIMD2, LXN, MAP7, MARCKSL1, MGST2, MPC2, MPST, MYB, MYC, NCF4, NECAB1, NFE2, NMI, NOB1, OCIAD2, ORC4, P2RX5, PDCD4, PHF6, PKIG, PLIN2, PMP22, PNMT, PPP1R14A, PTRHD1, RAB11A, REC8, RREB1, RYR3, S100A4, S1PR4, SEC14L2, SERPINE2, SLC39A4, SMIM10, SPTBN2, STAT5A, TFR2, TGIF1, TRIB2, TSPAN4, UROD, VAPA, ZFP36L1, ZFP36L2, ZNF706
Column: bcd-24-0342_supplementary_tables_s1-s21_suppst1.xlsx-S4_-_NMF_Gene_Programs-ProErythroblast

Genes (99): ACSS1, AGFG2, ANK1, ANKLE1, APOL4, ATAD3A, B3GALNT1, BOLA3, C9orf40, CDC42BPA, DEXI, DNAJA4, E2F4, EGLN2, EIF5A, ENG, EPCAM, EPDR1, EPOR, FAM178B, FAM89A, FCGRT, FIS1, FRAT2, FTH1, GATA1, GLRX, GLRX5, GPT, HAGH, HBQ1, HDAC7, HEBP1, HES6, HK1, HMGA1, HNRNPA1L2, HSD3B7, ISOC2, KCNH2, KLF1, LMO2, LPCAT3, MAD1L1, MAP2K2, MBOAT2, MGAT3, MICALL2, MPST, MRPL12, MRPL27, MRPS24, MRPS34, MUC1, NFIA, NIBAN2, NME4, NMNAT3, NMU, NOP10, PISD, PLA2G12A, PPAN, PRELID1, PRKAR1B, PUS1, PYCR1, REXO2, RFESD, RHOBTB3, ROGDI, SH3GLB2, SIGMAR1, SLC10A4, SLC12A6, SLC16A9, SLC44A4, SLC48A1, SLC66A2, SLC6A8, SLX9, SRM, STK25, SYNGR1, TFR2, TFRC, TGM2, THOC3, TIMM10, TIMM13, TLE1, TMEM141, TOMM40, TRAP1, TSC22D4, TSPAN17, TTLL12, UBE2J2, UBXN10
Column: bcd-24-0342_supplementary_tables_s1-s21_suppst1.xlsx-S4_-_NMF_Gene_Programs-Erythroblast_1

Genes (100): A4GALT, ADSL, AKR1C1, ALDH1A1, ANK1, ANLN, AP2B1, BCLAF1, C1QBP, CAST, CCDC112, CD59, CDC42EP4, CDH1, CENPV, CXADR, DDX3Y, DES, DHX9, DNTTIP2, DSTN, EIF1AY, EIF3A, EIF3B, ENG, EPCAM, FAM178B, FAM53C, GAD1, GAL, GAR1, GCSH, GLRX, GPT, GRTP1, GSTM3, H1-1, H1-10, H1-2, H1-3, H1-4, H1-5, H2AC20, HBS1L, HES6, HNRNPAB, HSD3B7, ILF3, ING2, ITGB1, KCNH2, LCA5, LMNA, LPCAT3, LYAR, MAD1L1, MLLT3, MPC2, NEDD4L, NIBAN2, NMU, NQO2, NUCLEOLIN, ODC1, PCM1, PMP22, PNPT1, PROK2, PSMD12, RBM39, REXO2, RFK, RILP, RNASE1, RNF139, SEPTIN11, SF3B1, SLC25A21, SLIRP, SPECC1, SREBF1, SRSF5, STAU1, SUPT16H, SYNGR1, TFR2, TIMM44, TLE1, TMEM14C, TMEM59, TOMM40, TP53BP2, TPGS2, TSFM, TTC38, TUBB2A, UBXN10, VPS37B, WBP11, ZNF451
Column: bcd-24-0342_supplementary_tables_s1-s21_suppst1.xlsx-S4_-_NMF_Gene_Programs-Erythroblast_2

Genes (99): A4GALT, ABCB10, ACADS, ACAT1, ACHE, ADD2, ADISSP, AHSP, AK1, AKR1C3, ALAD, ALAS2, AMMECR1, ARL2BP, ATP1B2, BLVRB, CA1, CA2, CAST, CCNE1, CD36, CPOX, CPVL, CTSE, DCAF11, DHRS13, DNAJA4, EIF1AY, ELOVL1, EPB42, EPOR, ERMAP, FAM13A, FECH, FTH1, GAS2L1, GCLM, GFI1B, GFUS, GLRX5, GYPA, GYPB, GYPC, HEBP1, HMBS, KEL, KLF1, KLHL18, KRT13, LBH, LGALS3, MAP2K3, MBOAT2, METAP2, MGST3, MIMS2, MINPP1, MOSPD1, MRPL2, MYL4, NARF, NCEH1, NFIA, NME4, OAT, PMM1, PRDX2, PRKAB1, PSMD6, PSMF1, RAB3IL1, RCL1, RFESD, RHAG, S100A3, S100A4, S100A6, SCPEP1, SLC25A21, SLC25A37, SLC2A4RG, SMIM1, SPHK1, SPTA1, ST6GALNAC4, SYNGR1, TANGO2, TESC, TFDP1, TLCD4, TMEM14B, TMEM14C, TSPAN17, TUBG1, UBAC1, UCP2, UROD, UROS, ZDHHC3
Column: bcd-24-0342_supplementary_tables_s1-s21_suppst1.xlsx-S4_-_NMF_Gene_Programs-Erythroblast_3

Genes (100): ABCB10, ACHE, ACSL6, AHSP, ALAS2, AQP3, ART4, ATP1B2, BCAM, BSG, CA1, CA2, CA3, CAT, CMAS, CMPK2, CPOX, CR1L, CTSL, DCK, DHRS13, DMTN, E2F2, EIF2AK1, EPB42, EPN2, FAXDC2, FECH, FHDC1, GCLM, GUK1, GYPA, GYPB, GYPE, H1-0, H4C11, HAGH, HBA1, HBA2, HBB, HBD, HBM, HEMGN, HMBS, HTRA2, IL40, JAZF1, KEL, LBR, MAP2K3, MGST3, MIMS2, MYL4, NUDT4, OSBP2, PDZK1IP1, PIGQ, PLEK2, PPP2R5B, PRDX2, PTMS, RAB6B, RAD23A, RFESD, RGCC, RHAG, RHCE, RHD, RNF123, SELENBP1, SLC14A1, SLC22A16, SLC22A4, SLC25A37, SLC25A39, SLC2A1, SLC4A1, SLC6A9, SMIM1, SMIM5, SNCA, SNX22, SOX6, SPTA1, SPTB, ST6GALNAC4, STOM, TFDP1, TLCD4, TMEM86B, TMOD1, TMPRSS9, TNS1, TRAK2, TSPAN5, UCP2, UROD, VCF1, WIPI1, YPEL4
Column: bcd-24-0342_supplementary_tables_s1-s21_suppst1.xlsx-S4_-_NMF_Gene_Programs-Erythroblast_4

Genes (99): ACSL6, ADIPOR1, ALAS2, ANKRD9, ARG1, ARL4A, ATOSB, BCL2L1, BNIP3L, BPGM, BSG, C9orf78, CCNDBP1, CCS, CLIC2, CPEB4, DCAF12, DMTN, EMC3, EPB41, EPB42, FAXDC2, FBXO30, FBXO7, FECH, FKBP8, FOXO3, FRMD4A, GABARAPL2, GMPR, GPCPD1, GPR146, GUK1, HBA1, HBA2, HBB, HBD, HBE1, IFIT1B, ISCA1, ITSN1, KLC3, KRT1, LGALS3, LPIN2, MAP2K3, MARCHF2, MARCHF3, MARCHF8, MIMS2, MKRN1, MOSPD1, MPP1, MRC2, MXI1, NFIX, NUDT4, OSBP2, PAGE2B, PDZK1IP1, PIM1, PITHD1, PSMF1, RBM38, RIOK3, RNF10, RNF11, RNF14, RSAD2, RUNDC3A, SEC62, SELENBP1, SLC14A1, SLC1A5, SLC25A37, SLC25A39, SLC2A1, SLC4A1, SLC7A5, SLFN14, SMIM5, SMOX, SNCA, STOM, STRADB, TBCEL, TCP11L2, TERF2IP, TMCC2, TNS1, TOP1, TRAK2, TRIM58, TSPAN5, TTC39A, UBB, UBE2B, XPO7, YPEL4
Column: bcd-24-0342_supplementary_tables_s1-s21_suppst1.xlsx-S4_-_NMF_Gene_Programs-Orthochromatic_Erythroblast

Genes (100): ABHD4, ACTN1, ADRA2A, AKAP19, ALOX12, ANGPT1, ANXA3, ARHGAP6, ASAP2, BIN2, CAMK1, CD63, CD84, CDH6, CLEC1B, CLIC1, CLU, CMTM6, COL2A1, DAD1, DKK1, DNM3, DTD1, EFNB2, EMILIN1, FCGR2A, FERMT3, FKBP10, FLI1, GCSAML, GJA4, GMPR, GP1BA, GSN, IGSF10, ITGA2, ITGA2B, ITGB3, ITPKA, KALRN, KIF2A, KIFC3, L3HYPDH, LCP2, LIMS1, LTBP1, LTC4S, MAST4, MAX, MED12L, MEF2C, MGLL, MMRN1, NFIB, NRIP1, OLFM3, PBX1, PDE3A, PDIA5, PDLIM1, PITPNC1, PLEK, PLXDC2, PPIF, PPP1R14A, PROS1, PRTFDC1, PTGER3, PTGS1, RAB27B, RAB38, RAMP1, RAP1B, RASGRP3, RBPMS2, RGS18, RNF130, RSU1, SELP, SLA2, SLC18A2, SLC37A1, SLC44A1, SOS1, ST6GAL2, STOM, SUSD3, TBXAS1, TGFB1, TMSB15A, TMSB4X, TNNT1, TPM1, TSPAN32, TTC27, VASP, VCL, VWF, WDR1, WFDC1
Column: bcd-24-0342_supplementary_tables_s1-s21_suppst1.xlsx-S4_-_NMF_Gene_Programs-Megakaryocyte_Precursor

Genes (96): ABCC3, ACRBP, AFAP1, AKAP19, AQP10, ATP9A, AVPR1A, BAMBI, BBC3, BEND2, CCNJL, CD226, CDKN1A, CLDN5, CLEC1B, CNST, CTSA, CTTN, CXCL3, DAB2, DAPP1, DCLRE1A, DENND2C, DNM3, EFNB1, EGF, ELOVL7, ENKUR, ESAM, F2RL3, FAM110A, FRMD3, FRMD4B, GNAZ, GNG11, GP1BA, GP6, GP9, GRAP2, GRHL1, GTPBP2, H2AC6, H2BC11, HGD, ICAM2, IRAK2, IRX3, ITGB3, ITGB5, KIAA0513, KIFC3, LGALS12, LGALSL, LIPH, LRP12, MAP3K7CL, MARCHF2, MAX, MFAP3L, MMD, MYLK, NEXN, NRGN, NT5C3A, PARD3, PCP2, PDGFA, PDGFB, PEAR1, PGRMC1, PTCRA, PTGIR, RAB27B, RGS18, RGS3, RUFY1, SCN1B, SDC4, SERPINE1, SLC6A4, SMOX, SPARC, STON2, TBXA2R, TECPR2, TMEM140, TMEM40, TNFSF4, TNNC2, TPST2, TSC22D1, TSPAN18, TSPAN9, TUBA4A, TUBB1, VCL
Column: bcd-24-0342_supplementary_tables_s1-s21_suppst1.xlsx-S4_-_NMF_Gene_Programs-Megakaryocyte_1

Genes (97): ACTN1, ADCY6, ALOX12, ANXA3, ARHGAP6, ASAP2, BDNF, C3orf52, CALD1, CAMK1, CD63, CD9, CDKN2D, CITED2, CLEC1B, CLEC2L, CMTM5, DAAM1, EFNB2, EMILIN1, ESAM, EVA1B, EXOC3L4, F13A1, FERMT3, FLNA, GNAZ, GNG11, GP1BA, GP5, GP9, GSN, HPSE, HTR2A, ILK, ITGA2, ITGA2B, ITGA6, KALRN, KAZN, LAT, LCN2, LGALSL, LGMN, LTBP1, LY6G6F, MMRN1, MYH9, MYL12A, MYL6, MYLK, OGFRL1, PDE3A, PDE5A, PDLIM1, PDLIM7, PF4, PFN1, PLEK, PPBP, PROS1, PTGER3, PTGIR, RAB27B, RAB3C, RBPMS2, RGCC, RGS10, RGS3, RSU1, RYR2, SELP, SEPTIN5, SERPINE1, SH3BGRL3, SLC16A3, SLC24A3, SLC35D3, SLC37A1, SPNS1, STX1A, TAGLN2, TGFB1, TGFB1I1, THBS1, TLN1, TMSB4X, TPM1, TREML1, TRPC6, TSPAN15, TTK, VEGFC, VWF, WFDC1, ZFPM2, ZYX
Column: bcd-24-0342_supplementary_tables_s1-s21_suppst1.xlsx-S4_-_NMF_Gene_Programs-Megakaryocyte_2

Paper: PMC12209776 (part 2 of 4)
